Paper: PMC12129743
Gene lists read by software from the paper's tables and supplementary files (Rummagene). Names were converted to human gene symbols, whatever the organism studied; row order is not kept.

Column: awae414.nxml-Table_2-Gene
Genes (22): CNR1 IL10RA TGFBR3 TGFB1 HGF TREM2 FGF10 CXCL12 EGF ERBB2 CNTFR FGF2 TGFB2 FABP7 IGFBP6 SEMA3A IL10 PPARG PDGFB NRP1 CXCR4 IGF2

Column: awae414.nxml-Table_3-Gene
Genes (25): CXCL3 CCL19 AREG CCL20 GHRL INHA EPGN ADM2 GDF10 INHBB PTHLH BMP3 BMP4 CCN4 CXCL10 BTC CCN1 INHBC IGF2 LIF GDF15 FGF10 CALCB FGF5 CXCL9

Column: awae414_supplementary_data.pdf-6-BMP4
Genes (5): BMP5 CCN2 CCL2 BMP7 BMPR2

Column: awae414_supplementary_data.pdf-8-CXCL1
Genes (8): ERBB2 CXCL12 EDNRB EGF CXCL8 EGFR CXCR4 CXCL14

Column: awae414_supplementary_data.pdf-9-Unnamed_0
Genes (6): FGF13 ERBB4 FGF1 FGF10 FGF2 FABP7

Column: awae414_supplementary_data.pdf-13-Unnamed_0
Genes (7): BMP7 ACVR1 BMP4 BMP5 ADGRG1 BDNF BMP2

Column: awae414_supplementary_data.pdf-18-Unnamed_0
Genes (6): HBEGF GAS6 GDNF GAB1 GAB2 GDF15

Column: awae414_supplementary_data.pdf-22-TGFB1
Genes (5): TGFB3 TGFB2 TGFBR3 TGFBR1 TGFBR2

Column: awae414_supplementary_data.pdf-24-Unnamed_0
Genes (9): PDGFRB PDGFC PDGFA PDGFB NTN1 NTF4 NRP1 NTF3 NRG1

Column: awae414_supplementary_data.pdf-25-NRG1
Genes (20): TGFB1 NTN1 NRP1 PDGFC NTF3 RXRG PDGFB NTF4 SEMA3F TGFB3 TF PDGFA TGFB2 PDGFRB PTN SIRT1 PPARG SOCS1 SEMA3A SOCS3
